Source: Rummagene, which extracts columns of genes from supplementary tables. Genes are given as human symbols even where the study used another organism, and not in the table's order.

Genes (7): REV1 POLI POLQ POLE REV3L POLL POLM
Column: v1.xml-Table_2-Gene

Genes (6): POLM REV1 POLQ POLH POLL REV3L
Column: v1.xml-Table_3-Gene

Paper: PMC4498665
